Gene lists read by software from the paper's tables and supplementary files (Rummagene). Names were converted to human gene symbols, whatever the organism studied; row order is not kept.

Genes (78): ABCC4 ACSS1 ADAM19 ADAM22 ADGRA3 ANKRD27 ARHGAP26 CAMK4 CCDC112 CDH4 CEP15 CEP250 CFDP1 CMC1 COCH CST7 CTSC DCAF4 DIAPH2 DNAAF9 DOCK11 DPF3 DTD1 EBPL FAM133A FLG FRA10AC1 GALNT7 GNPDA1 GNPTAB GXYLT1 HARS1 HIPK2 HSPA9 IDH3B IL17RA ITGBL1 LARS1 LAS1L LRP5 MAGI1 MEGF9 MRPL21 MYEOV MYO5A NDUFS6 NPM1 NTF3 OSBPL6 PAK1 PCDHGC3 PFAS PGCKA1 PPP6R3 PTCH1 RALGPS2 RIN2 RSL24D1 RSU1 SH3BGRL SHANK2 SLC35F3 SLC36A1 SMYD3 SPTLC3 SRGAP1 SYNJ2 TFPI TGFBRAP1 TMX4 TNIK TRPS1 VPS16 ZFHX4 ZMIZ1 ZNF37A ZNF480 ZNF512
Column: mmc1.docx-1-Gene
Caption: Supplemental Figures S1–S13 and Tables S1–S9

Genes (5): ADAM19 CHKA MRPL21 PPP6R3 SERPINE1
Column: mmc1.docx-6-Gene
Caption: Supplemental Figures S1–S13 and Tables S1–S9

Paper: PMC7949156
